Paper: PMC11263678
Gene lists read by software from the paper's tables and supplementary files (Rummagene). Names were converted to human gene symbols, whatever the organism studied; row order is not kept.

Column: 41421_2024_688_MOESM2_ESM.xlsx-3_SNV_INDELs_in_cancer_genes-Symbol
Genes (684): SDHC, DNM2, CALR, THRAP3, DDB2, PPM1D, BCL9, CLTCL1, SDC4, PRPF40B, XPO1, SNX29, CHCHD7, NRAS, CNBP, H3-3A, PRDM16, FGFR3, MTOR, IRF4, ACVR1, CPEB3, TEC, SSX1, VHL, LATS1, FAM131B, PTPRB, MYC, CLTC, NDRG1, RPL22, IL2, SDHD, SMAD4, CASP3, KIT, LPP, TPM3, MYOD1, MLLT3, LRP1B, GPHN, VAV1, KDM5C, SMARCB1, LARP4B, FNBP1, ARHGEF10, HSP90AA1, HOXD11, GLI1, NCOA1, TNFRSF14, MEN1, FLCN, ZNF331, FANCD2, NAB2, ACVR2A, TFEB, TBL1XR1, FUS, DDIT3, LZTR1, ASPSCR1, CASP8, CHD4, STK11, FGFR4, PABPC1, MLLT1, HOXC11, PAX3, NTHL1, IDH2, CDKN1A, NFIB, SOCS1, JAK3, CREB1, FOXO1, KMT2C, SH2B3, RAD21, CCND2, TMEM127, AKT3, WNK2, TGFBR2, TNC, IL6ST, SYK, MYB, HSP90AB1, NIN, TCF3, PSIP1, SRSF3, MYO5A, BCR, RSPO2, PTCH1, BAX, CD28, AKT2, KNSTRN, EIF1AX, YWHAE, KRAS, EXT1, PAX8, CBFB, BCL10, CTNND1, SMAD3, CDH17, MLLT10, KTN1, FANCA, GNAS, MYH9, TRIP11, TRIM24, GRIN2A, GOLGA5, NF1, BIRC6, NCOA2, NCOR1, PAX7, SALL4, XPA, HOXA13, DDX3X, RMI2, SLC45A3, RNF43, CDC73, IGF2BP2, LSM14A, EXT2, RHOA, PER1, ATP1A1, CIITA, COX6C, A1CF, DCAF12L2, CYLD, PIM1, CBLC, POU5F1, ETV5, FOXL2, AMER1, EP300, LCK, RPL10, NTRK1, DEK, CTNND2, CDKN2A, CLIP1, CUX1, GOPC, PML, SIX1, CD209, CNTNAP2, TAF15, MTCP1, PPARG, WAS, FES, CHD2, TPR, TERT, BTK, ZCCHC8, CTNNB1, SIRPA, DDR2, MUC16, ROBO2, MAFB, CDK12, CUL3, DDX6, CRTC3, ABL2, ARHGEF12, UBR5, NUTM1, PIK3CA, RECQL4, NUP214, CEP89, CREB3L1, WRN, PTPN6, ASXL2, USP6, TRIM33, ERCC3, TMPRSS2, DNMT3A, FAT3, U2AF1, IKZF1, BCL2, RAC1, PTEN, BCL9L, KMT2A, COL1A1, JAK1, ACSL6, CAMTA1, CCND1, CHST11, AFF4, SND1, CNBD1, FAS, ACSL3, MECOM, IKBKB, TET1, CSF3R, MED12, HRAS, CSMD3, ARHGAP5, TBX3, CDK6, RABEP1, NOTCH1, SDHAF2, SMC1A, MUC4, MLF1, GPC5, PRKAR1A, DCC, GATA2, POU2AF1, KMT2D, PPP2R1A, PRDM2, CNTRL, NFKB2, LCP1, NTRK3, RUNX1, PRKCB, SOX21, EWSR1, CANT1, NKX2-1, TCEA1, BRD4, FOXO4, CYP2C8, CREB3L2, BRD3, MN1, STAG2, RUNX1T1, CREBBP, SDHA, FOXO3, PTPRT, GATA3, ZMYM2, PIK3CB, ARID1A, BMP5, REL, BTG1, HOXA11, MAP2K1, PIK3R1, ABI1, CHIC2, SOX2, ERCC2, ETV6, TNFRSF17, HNRNPA2B1, TRIM27, SMARCD1, FLI1, SBDS, MSH6, DDX5, SETBP1, CIC, ETV4, NACA, TOP1, HMGA2, RAF1, CHEK2, BCLAF1, XPC, ACKR3, CCNB1IP1, EED, MPL, FOXR1, FOXA1, CYSLTR2, CCDC6, IRS4, CD274, PATZ1, ETNK1, FANCG, BRCA2, MDM4, FLT3, SF3B1, FBXO11, NFKBIE, OMD, TFRC, ERBB2, CCR4, CCR7, FEV, MAP3K1, COL3A1, TSC1, ZMYM3, PDGFRA, RBM10, LYL1, USP8, RHOH, BCL11A, TP63, EZR, STAT5B, FLT4, CCNC, NSD1, KDM5A, POLD1, SETDB1, N4BP2, PTPRC, TFG, HIP1, MGMT, CACNA1D, NBN, FAT1, SPOP, MYCL, SFPQ, PRRX1, ZNF429, SETD1B, CNOT3, RALGDS, NUP98, FKBP9, BRAF, PRF1, HLF, CRTC1, CRLF2, BLM, SPEN, PICALM, JAZF1, SRGAP3, ANK1, TRRAP, FCGR2B, FGFR1, NUMA1, PDE4DIP, ELK4, CXCR4, PPFIBP1, SMARCE1, CASP9, BCL3, FCRL4, TFE3, NCOR2, SFRP4, BRIP1, ARID1B, EPAS1, LIFR, ERCC4, SET, EPHA3, BIRC3, MET, H3-3B, BAP1, ITK, DDX10, SKI, FLNA, ZNF479, AXIN2, CTCF, CDH10, SS18, RPN1, FIP1L1, ATIC, LASP1, MAP3K13, PLCG1, TCF7L2, PIERCE2, ELF4, ELN, LRIG3, RAP1GDS1, AR, BARD1, QKI, KLF4, ATR, WWTR1, MYCN, GNAQ, FBLN2, MYH11, RAD17, COL2A1, ZNF384, ROS1, ASXL1, BRCA1, ALDH2, POLG, STRN, ERBB4, IDH1, IL21R, CDX2, CCND3, HERPUD1, TP53, EBF1, PHOX2B, RGS7, BCL7A, NUTM2B, RET, PWWP2A, MITF, POT1, FANCF, CSF1R, STAG1, CLP1, LEPROTL1, PLAG1, FGFR2, ELL, PTK6, LATS2, AKAP9, KDSR, PTPN13, CDKN2C, GMPS, KLF6, ERG, APOBEC3B, CDH11, BCL6, MALT1, MB21D2, SH3GL1, CBL, HIF1A, MAP2K2, DICER1, APC, PAFAH1B2, PCBP1, PMS1, FAM135B, PHF6, ARHGAP26, CEBPA, MAP2K4, CRNKL1, CARS1, HNF1A, NT5C2, EPHA7, MDM2, ECT2L, CD79A, ZRSR2, EZH2, RNF213, ISX, ESR1, PTPN11, ATRX, FHIT, DGCR8, ABL1, DCTN1, NPM1, MLLT6, POLQ, PRKACA, USP44, TPM4, PAX5, DROSHA, MLH1, SLC34A2, SETD2, TCF12, CDH1, PDGFB, KAT7, MAPK1, WT1, NFATC2, CBLB, KLK2, RFWD3, KAT6B, H3C2, RBM15, CCNE1, SPECC1, MACC1, MNX1, PDGFRB, TLX3, FANCE, NOTCH2, SUZ12, ZNF521, SMARCA4, RANBP2, PRDM1, EPS15, SMO, GAS7, KIF5B, MAX, STAT3, SGK1, ARNT, TLX1, FANCC, EML4, RAD51B, ATP2B3, BCL2L12, ETV1, LMNA, PMS2, PCM1, CTNNA2, FSTL3, MSH2, ARID2, ELF3, FBXW7, HOXD13, NONO, ATF1, ZBTB16, LEF1, KIAA1549, TSHR, ZFHX3, ID3, CD74, SRC, POLE, TRAF7, ZEB1, LMO2, NBEA, BAZ1A, NCKIPSD, TSC2, BCL11B, MYD88, PTPRD, BMPR1A, NRG1, AFF3, AXIN1, SUFU, MSI2, GATA1, MUC1, FH, MUTYH, EIF4A2, GPC3, SRSF2, PPP6C, MAF, BCORL1, GRM3, TAL2, CARD11, ARHGEF10L, NF2, HEY1, KDR, RGPD3, PALB2, JAK2, CDKN1B, RARA, ERC1, TET2, HMGA1, ITGAV, PREX2, RB1, BUB1B, CBFA2T3, HOXC13, BCOR, SDHB, KAT6A, SMAD2, FUBP1, IL7R, PBX1, NCOA4, LMO1, RSPO3, WIF1, PRCC, CD79B, NFE2L2, ARAF, MSN, ZNRF3, TAL1, PBRM1, STIL, FEN1, FOXP1, CEP43, SS18L1, ATM, ALK, PTPRK, KEAP1, PDCD1LG2, KDM6A, STAT6, DAXX, OLIG2, ERBB3, FAT4, AFF1, NR4A3, FAM47C, EIF3E, MAML2, RPL5, CDK4, KCNJ5, HLA-A, HOOK3, EGFR, TNFAIP3, ERCC5

Column: 41421_2024_688_MOESM2_ESM.xlsx-5-Symbol
Genes (312): H1-10, PRKACB, TRAPPC2L, CKS1B, KIFBP, STK3, SH3BGRL3, SPARC, ZRANB2, TRADD, NAA38, ERAL1, ROMO1, RPL10, RAB27B, MTMR3, PLOD2, SLC30A7, POLK, LIME1, SRGAP2, PTEN, OVCA2, GPD1L, RPRD1A, CIAO3, APRT, PTPRC, ACO2, UBA7, SPCS1, C1QTNF6, XPOT, CLYBL, ITGB3, MAP2, ASCC1, ETHE1, MAD1L1, RER1, CDC26, ATR, ELMO1, CTNNBL1, ARMCX2, PAK1IP1, TENM3, NOL6, BDH2, C8A, S100A4, SMCHD1, IMPDH2, PARG, APOOL, UHRF2, HSBP1, ALYREF, CLDND1, BRAT1, NIPSNAP3A, RAB1B, CLEC3B, URB1, MCM7, HLA-DOA, MYH14, AQP1, FBLN1, NEU2, HYDIN, PEDS1, PNPLA6, NNMT, CD47, SELENOT, ATP6V0D1, KYAT3, PSMD14, PTPRM, DUSP23, NUBP1, TRIM14, TJAP1, P4HA2, MCOLN1, ATG13, HELZ2, LSM4, EIF4A2, CNOT3, EIF3K, SUGT1, FAM120B, USP11, VAMP3, DDAH1, STX8, ALDH9A1, METTL15, BGN, SELENOI, U2AF2, CTSG, NMD3, CRNKL1, PPP1R18, METTL17, ATP1B1, HERC1, MRPS15, MAST4, WDR81, PPP1R9B, ANAPC5, RAB11FIP5, ZC3H15, BMS1, FASTKD5, SPON2, ILKAP, AGAP3, BST2, USP13, MBOAT1, PKN2, TOMM40L, DARS2, H1-2, PSMG2, SZT2, CDC37L1, LUM, TRA2A, REEP4, SORBS2, HYPK, KRAS, TEAD1, ELOB, BRIX1, BCAN, AKR1C3, USP34, NDUFB8, LTN1, FADD, GSK3A, ARHGAP25, ENG, KIF1B, GAPDHS, POLD4, NMNAT1, RHBDD1, NDUFAF3, BCL2L13, SIRT2, XPO1, ATRN, MPV17, ADCY9, RSF1, TIMM8B, STARD7, CRYZ, ITGB5, DIABLO, FHIT, SDF4, QNG1, LAMC2, BSG, LGALS3BP, WDR59, POLR2H, RELA, DPYSL4, RPS16, NDUFB4, TBC1D7, MAN1A1, SSBP1, RNF20, SPRYD4, TXNRD2, EXT2, TOE1, AMPD3, PDLIM4, SCRIB, XRCC5, ISG20, CEP43, TPD52, SSB, NEO1, AOC3, LIN7C, CHL1, ATRX, GSK3B, MRPL4, DIS3, EMD, CNRIP1, ANXA7, PLXDC1, MZB1, UBAC2, ATP7A, GTF3C6, ANGEL2, DGAT1, IRF2BP1, DNAJC17, HMG20B, SNX17, KXD1, PITRM1, STRAP, VRK2, TBC1D22A, CTBP1, WDR18, PRKDC, PRKCB, SUOX, ASPSCR1, COPS3, CALU, VPS26B, SCARB2, KLC1, RAP2B, ESRRA, IFIT2, USP24, BRAP, SUSD2, ELMO2, COL6A2, STOML3, COL5A1, EPB41L3, EIF2AK2, CFL1, SLC4A2, DHX35, ARMC6, SMAD2, ITCH, HMGCL, NRM, RABL2B, MAB21L4, FBLN2, NOSIP, PLBD2, CREG1, U2SURP, VPS33B, MRPL54, TOX4, RRS1, FUCA2, PSMA4, SPINK5, COX20, CMA1, NHEJ1, PPP6R2, LGALS8, MMAA, RAB21, STXBP1, UFSP2, METTL5, DENND1C, FAM120A, WBP2, GNA13, UROS, MICOS13, FUBP1, TFCP2, TSPO, EIF2B5, DEF6, VTI1A, POLR2D, HSP90B1, FTSJ3, LTBP1, MTMR6, SFSWAP, KLHL36, MAP1S, PPP2R5A, SLC25A32, NUDCD2, THADA, HSDL2, VCAN, MRC2, DPP7, MAPK3, IFI35, GRAMD1A, EIF4A1, NKIRAS2, PLVAP

Column: 41421_2024_688_MOESM3_ESM.xlsx-1-Gene
Genes (163): NPR2, NRBP2, ADCK5, BRD2, TBL1XR1, CAMK1D, RIOK1, RPS6KB1, MLLT11, TLK2, KMT2A, BRD4, RECK, AURKA, B2M, PIK3R4, MAPKAPK2, BCL10, MAP2K5, SRC, JAK1, PHLDA3, GTF2I, SGK3, RPS6KC1, KMT2B, DNMT1, TNFAIP3, NF1, ING1, TRIB3, ARID2, KMT2D, EIF2AK3, GAS7, AKT3, CCDC6, MAPK12, XRN1, CHEK2, DDR2, PATZ1, LIN9, KIT, IKBKB, GNA13, FOXO3, SKP2, ERBB3, STARD13, CRK, MLKL, RIPK2, STK16, PRKCE, EWSR1, CDKN2A, PTK7, CSDE1, ADCK2, MAP2K7, MELK, PINX1, ASPSCR1, ARHGAP35, WHR1, PAK4, ZMYM2, MAP3K11, MYH9, CBL, PLCG1, CDC73, PLEKHO1, EPHB4, SMAD4, STK38, PXK, TPM3, CREB3L2, EPB41L3, OXSR1, SLK, WNK1, PML, BCR, PRCC, MARK3, NUP133, RBM15, LETMD1, TRIM24, HSPB8, TAOK3, CDH1, CDK6, BCKDK, PTK2, MAP2K6, TRIM28, PARK7, CAMK2G, IGF1R, MET, CYLD, NPM1, MEN1, SPTAN1, ARHGEF12, AKAP13, CDK2, DLC1, PKN2, MARK2, SRPK1, PRKCA, PRP4K, CTNND1, PRKAR1A, FGFR1, IRF6, FOXO1, INSR, MAPK3, SRPK2, DEK, LZTS1, FUS, CLK2, HTATIP2, PTEN, PRKACB, DHX9, EIF2AK4, XAF1, ABL2, CDC42BPA, DYRK1A, TRIO, CDK4, ROCK2, RB1CC1, CDK5, FH, CUL1, CHD3, NEK7, PRKDC, MAP2K1, TAOK2, KDR, FYN, TPR, GSK3A, PMS2, FLI1, RHEB, RAD21, KANSL1, ATM, NRAS, PSIP1, MTSS1

Column: 41421_2024_688_MOESM4_ESM.xlsx-1-Symbol
Genes (2062): CIB1, NECTIN4, MALT1, MT-CYB, RPL29, KRT6B, CENPB, CTBS, IMPA1, CCDC90B, PQBP1, RNF123, DNAJC21, PRKAB1, SRSF11, NEK7, DPY19L3, RUBCN, ATP5F1D, SMCR8, NTAN1, LYPD3, C19orf33, GOLGA1, TOMM5, RAB13, EXOSC10, MTIF3, UBASH3B, HSPA2, ELOC, CHMP3, TFB2M, RRAS2, RPL28, SUMO2, ITIH3, HTT, APOBEC3C, LENG8, KDSR, TNIP1, KCMF1, FASN, PLXND1, MED10, FCN2, NCCRP1, CCAR1, SF3B2, VPS37B, HNRNPA3, FERMT1, COX20, ATP5MG, CST7, PPP1R13L, RAI14, TBL2, COMMD2, BPHL, IMPDH1, RNF25, HUS1, KRT18, PTX3, SLC33A1, RAB1B, SART1, MAL2, PDLIM2, SDCBP2, ARGLU1, SERPINA12, FAR2, ARHGAP45, GMDS, NDUFS4, MITD1, ATP13A2, AP1M2, TMEM167A, COQ5, TMEM237, STUB1, AIFM2, PAK1, PKP3, ZNRF2, RLIG1, NXT1, LYRM2, WDFY3, RALY, PPP6R1, ABCA12, VLDLR, SPP1, DENND1C, GTF2A2, MLKL, PML, GTF2H1, SELENOI, PDZD11, HMGN4, STAT2, SNAPC5, PHF10, SMG8, CASP7, GLRX5, ABI3, ZNF148, TBXAS1, PPP2R2A, DSP, RPS15, PYGM, SLC25A32, LACTB2, PAFAH1B3, GNPTG, TKT, ACTA1, KRT27, MRPS17, KRT80, NAA16, KBTBD2, SIGMAR1, RABGEF1, CRYZ, PCF11, ZEB2, PPP4C, TMED1, LAMTOR5, CYB5B, CARHSP1, ACADVL, MYO9B, CACYBP, UAP1, LZTFL1, DOCK9, MCRIP1, PLCG1, FKBP8, ZNF346, SELENON, ZFYVE9, SHARPIN, LARP4B, CPD, S100A8, VTI1A, KDM1A, LAMC2, AUH, LSM12, OCIAD1, GIT1, WIPI2, IMP3, GSDMA, PRR14, SMPD4, RNF170, ANKRD54, RBM45, VPS41, MARK2, GTPBP3, NT5DC3, FXR1, TBPL1, PDLIM7, CHCHD6, H1-10, TUBG1, CACNA2D1, ATL2, PDHX, NVL, MRPS15, INTS4, FKBP14, SRM, SERPINB3, EDC3, S100A4, NCAPG2, PDXK, PPP5C, EXOSC5, COL17A1, TRIM11, ATP5IF1, WBP2, LSM4, TFEB, NUP50, CKAP4, TWF1, NIPBL, FDXR, TMX1, GEMIN5, HEATR1, CPS1, KRT7, PGAP1, TMA7, MAPRE2, CD81, KRT1, BMS1, CLCC1, DRG1, TXNDC5, DUSP14, CACUL1, LMCD1, CDC42BPB, MOCS3, PEX3, KRT9, TUBB1, PIGT, DPH7, LSG1, RANBP1, HINT1, TMCO1, DHRS7, XYLB, STX2, GSTZ1, SCAMP1, ZNF326, DMXL1, CALML5, NPC2, EIF2D, GFM2, MAD2L2, WNK1, KCTD15, DOK2, TRIM26, AOX1, MORC2, STAG2, MPZL1, CA5B, ZFYVE19, PUM3, DSC1, DYNLT1, EHMT1, RAPH1, GIT2, MRPL9, HPS1, MMAB, TIMM8A, DYNC1LI1, HSPA9, MAPK1IP1L, ABHD17B, YOD1, ARHGEF17, GGA2, NOP14, KCTD21, UBE2B, LPP, MRPS5, SNTB1, PROC, TFAM, MYO10, YEATS4, AVL9, PRMT3, PPIB, DNAJB12, INPP5D, SMARCAD1, POFUT1, TANC2, DAGLB, ECSIT, IRF2BP1, TREX2, MAP3K20, CTDSP1, ADSS1, SNRPB2, CAPNS2, SLTM, PSMB6, PITRM1, ABCC4, CFD, ORC1, DTWD1, CAMK1D, LARS2, LEMD3, DHODH, SECISBP2, IDH1, CLP1, GID4, BBOX1, CRTC1, MAFF, PIK3CB, SLC30A5, MCUR1, RELL1, SAR1A, BCAR1, ACAD8, GNPNAT1, RPL35A, HNRNPA1, FLG2, NDUFA6, XPO7, OPTN, TMEM11, FLCN, SEPHS1, GNG7, PARG, LRRC59, GCLC, USP34, HLA-DPB1, REPS2, ARG1, GPSM1, PSMD14, POLG, AKT2, CYSTM1, HSPBAP1, AASDHPPT, TMEM63B, DUSP23, RFC1, CPA3, RPL7A, SDF2, DOLPP1, ACP1, SLC66A3, PSMG2, RAB3D, CZIB, PLCB3, SOD1, HACL1, TGFBRAP1, GPX1, AIP, MITF, NARS2, TMED5, ZFP36L2, RPP38, CDC37L1, SNRPA, CXCL9, GATD1, CELF2, KRT2, ICAM3, TOMM34, PFN2, STX12, PRPF39, PACSIN3, CDK4, LRCH1, ACAD10, XPO6, ATP6V0A1, TPRG1L, TTC27, RTN3, EIF2S2, OTUD7B, RPL26L1, POLB, ALDOC, MTPN, APOOL, PCK2, LAMTOR3, PEX6, SMARCA1, SECISBP2L, RAN, METTL5, LIMK1, PRIM2, MEPCE, ARSD, PUM1, CAPRIN1, HSPB8, MTHFR, ALOXE3, PTGS1, PHF5A, RABGAP1, NPM1, PC, ALOX15B, LMAN2L, BCL2L11, BAG4, DCT, TNRC6B, RNF113A, TRIM4, ANO6, UBA3, AVEN, CHLSN, PPT1, TEAD1, FUCA1, SERPINB2, S100A7A, RPL6, CETN2, USP32, HMGB2, TMEM45B, FES, DOCK11, STAG1, B4GALT1, DERL1, DMXL2, MAF1, ARID1A, POLDIP3, TAOK1, MRTO4, MIA2, SRI, SLC12A4, MRPL16, EXOSC8, POF1B, DBI, C1orf116, SMC2, ARPC2, TACC2, SGTA, APOA2, CSTF3, AGPAT1, DUS3L, LDB3, TELO2, SWAP70, CNN3, EMC4, TATDN1, STK39, RPAP2, LCP1, S100A16, STARD3NL, BBS2, CTNNB1, ARHGEF40, TRABD, MARCKS, RAP2C, RINT1, ODR4, BLOC1S2, THEM6, UXS1, ATP5PF, KRT78, TRIM27, METAP1, UQCRB, PITPNM1, PRPF31, KLHL36, CCT8, ALDH6A1, UROD, EARS2, WFS1, NEU1, ERCC3, TSLIG3B, NUDT16L1, CHPF, MRPS24, PLD2, TSPYL1, DMKN, EVPL, DDX27, IGSF3, KRT15, VPS16, KLK7, CUTC, SH3PXD2B, SERPINB12, SNAPIN, DPM1, DERL2, PTER, DCTN6, LRCH3, CD151, GDPD3, MRPL21, TMEM94, GUSB, THOC3, C8orf82, TMEM43, MTCH2, ISCU, POLR2K, ANKRD22, PSMC3, PACC1, NUP43, RING1, ITPK1, PDXDC1, EVA1B, STX4, DMD, RNF11, PPP4R2, ATP11A, YIF1B, IL36RN, DUT, RSRC1, SMG5, FBP1, RBFOX2, ZNF622, NECTIN2, PLAA, CBFB, SNRPD2, MAPRE1, ANO10, MGME1, ARID1B, KLK10, COL5A1, MED17, PPL, CELF1, EXOG, ATP11C, NDUFA1, DOP1B, RHCG, RABL3, PPP1R2, MMP8, FASTKD4, TECPR1, DPH2, RBBP4, NUCKS1, QDPR, MTA3, AKR1B10, HAL, TXN2, KRT84, PMPCA, AUP1, SEL1L, EIF4A3, TFAP2A, RUNX1, MIB2, MYDGF, MIMS2, CFDP1, PSMD10, LRRC8D, TASOR, PAK1IP1, MED20, TOR3A, ZC2HC1A, UBE2N, COA3, COG7, UQCR10, LYPLAL1, FASTKD1, NOP9, RCN1, FNBP1L, MRPL20, SFRP1, LMF2, AMPD2, TMEM41A, B2M, PRXL2C, CEP41, PTGR3, CDS2, CASP3, SNU13, UBP1, XIAP, CNNM3, PPP1R14B, DSTYK, CASP14, C1QTNF5, LRRFIP1, GALNT1, NCEH1, PHYHD1, ARL8B, PANK4, UTP20, RO60, KRT16, CERS5, GGPS1, BLTP2, ETV6, RHOT1, SCOC, MAP3K7, NEK6, AIMP1, ENY2, MECR, SRGAP2, ATP8A1, PRCC, MGRN1, PRMT6, STAU2, UBE2M, ABCB10, C1orf35, MAP4, SMARCB1, STXBP1, CHCHD3, PTGIS, USP4, FXN, MMRN2, PANK2, GJA1, KRT77, PGM3, ASH2L, HACE1, ACSL3, ANAPC5, ZNF706, EGFR, ETFB, CHKA, CYBC1, GOLGA7, CCNK, SMC4, RCCD1, GNPTAB, CBX3, KEAP1, HMGCS1, AQR, LPIN1, PAX3, ANAPC7, MSH3, SERPINB5, F10, NR2C2AP, TFIP11, MAD2L1, ACSL4, LMBRD1, TPM1, RRP8, GRK5, VPS4B, HERC5, EP400, S100A14, S100A10, PAK4, SPPL2B, SF3B4, TRAPPC12, RBBP5, COPS7B, SBSN, COG3, SDSL, PPP2R5C, ARSL, EPS8L1, B3GLCT, PTBP2, ITPRID2, IPO8, NDUFA11, BRD1, ITGA2B, RBPJ, PLXNB1, CASKIN2, KLK5, INSR, PIGX, IMPA2, ALG3, TMEM115, NIP7, EIF3G, ADH7, CFAP298, SUN1, HNRNPU, HAPLN3, YTHDF2, PCNP, OXCT1, TRIQK, APOC3, GPNMB, MRPS11, LGALSL, ALS2, C2orf69, TBCB, SLC39A7, PCDH7, ACP5, KPNA2, CGGBP1, SERPINB9, SNRNP40, TP53BP1, NARS1, ATP1B1, APBB1, KRT17, POLR1D, CD180, POLR3D, ABI2, CYP51A1, OXR1, DDRGK1, GULP1, MAPDA, FARS2, MRPL17, UBQLN4, WRAP73, PRDX4, NT5C3B, DGKQ, KRTDAP, IMP4, PPTC7, CLIC3, PET117, SERAC1, PDCD4, RNF2, ST13, VPS50, DSG1, RAB25, CMTR1, CHRAC1, CAPN5, PSMG3, CHD3, IAH1, ORC5, MPHOSPH6, M6PR, TMEM192, OSCP1, CD38, RAD1, AK3, PPP6C, PPP1R7, NKRF, ALG8, ASB9, DAP3, TRAM1, PRMT1, RBSN, IWS1, PLS1, TSPO, YIPF5, TAB1, URB1, NCBP2, KPNA6, IVL, CHMP7, BTN3A1, RPL30, GGCX, SULT2B1, CELSR2, RAB3A, MRPL10, IRF3, RNASEH2C, GBP5, VPS28, RLIM, TSPAN14, SCEL, STAP2, NEDD4, SUGP1, MTHFD2L, CDK5, SOX10, TMEM40, POLR2H, GALK1, SF3A3, YME1L1, ITCH, RPRD1A, RBBP7, CLK3, PRSS3, MRPS18A, ARHGAP15, KRT4, KRT8, GTF2F2, CAP1, BST2, TAPBP, CDC42SE2, RPS29, MAPKAPK3, HCFC1, CYCS, NSA2, PABPC4L, PERP, MACROH2A1, H2AX, NDUFV2, TGM3, PHF3, TCAF2, SLC9A1, HMG20A, ALKBH4, CNOT7, KRT6A, ZSWIM8, SLC18B1, MTFP1, MANEAL, L3MBTL2, IDE, STOML3, CIAO3, SACS, SRSF7, TRMT6, THOP1, GINS3, MARS2, MSR1, ATRX, LYSMD2, TIMCC, S100A2, LMO7, CEP43, LAMA3, THRAP3, HPSE, TNS2, HLA-DMB, DPP8, YTHDC2, SULT1A1, SLX9, GBP1, DHPS, TTC39B, CSTA, PIK3CD, MRPL46, SIPA1L2, ARMH3, LY6D, MON1B, TUBGCP5, RHBDD1, STRN, UBE2A, SLC12A7, SSRP1, DEPDC5, PPFIBP2, TBC1D4, NCOA5, NHP2, PHKB, WASL, RP2, CAMP, GOSR2, GYG1, PARP12, ATN1, NCS1, CA1, HSDL1, H1-4, ARHGAP18, STX5, PEG10, CDC26, POLR1C, NIPSNAP3A, PPT2, EMG1, THBS3, SH3BP4, CPSF7, RBMXL1, COL12A1, LGALS9, CBLL1, ANAPC13, CDK12, BCKDHA, IREB2, QPCT, MPP1, DDX56, NQO1, FABP4, NKIRAS2, THOC1, SLC27A3, AHCTF1, EBAG9, BUD23, SRSF3, MRPL34, LRRFIP2, HMG20B, COA1, MTX2, POLDIP2, MCMBP, RPL32, RNF216, RPL4, TRIM29, KLC2, AFDN, AURKB, ARHGAP30, TXLNA, IFIT3, RPS4X, CANT1, RAP2A, POP4, MRGBP, PLA2G4D, NDRG4, KRT14, RDH13, DST, HAUS2, PSMB9, KLC3, ASPRV1, RAB8A, SLC25A19, CLDND1, ATG101, RBBP9, CBL, SERPINA3, NACC1, ATP5MJ, SNX11, MCFD2, LILRB4, RPS6KA4, MX2, LCN2, PALS1, CLCA2, NRP2, NDUFAB1, PRKRIP1, BAZ1A, PLIN3, DCUN1D1, SFT2D2, PVR, GYS2, CFAP20, RNASEH2B, GABARAPL2, DNAJC7, NDUFB8, ACTBL2, TMEM109, ELP2, S100A7, SLC44A1, FMNL3, GFM1, RAI1, DAZAP1, SMARCE1, MPG, SUOX, CDC42EP4, LAMB3, ARPC1B, C19orf25, ALOX5AP, ADCK5, SH3KBP1, LMAN2, SMNDC1, YIPF3, PPAT, CRELD1, SP3, PTK6, ABCE1, TRIO, INTS14, BNIP3L, MRPL41, FOXRED1, INTS10, ZYG11B, HACD2, ZBTB10, AAMDC, RHEB, TMPPE, PDE12, HMGN1, INTS8, GTF3C6, MXRA7, AZGP1, CTNNBIP1, PIK3C2A, FAT1, ARHGAP1, TOMM20, PTPN1, FAP, WDR33, DNASE2, H1-3, NUMBL, PFDN1, KRT5, GSTM4, TMEM179B, RAB9B, ARHGEF11, THTPA, IRF6, DCAKD, TALDO1, AGPAT5, SNRPD3, NDUFAF1, COMP, A2ML1, LIN54, PRPS2, COA4, ROGDI, JAK1, SPTB, NIBAN1, MDN1, USP13, DHX35, VAMP3, NDUFV3, STK3, GTF3C5, NOP2, RPL26, CAPG, FLNC, MLPH, NFKBIA, SP100, ASPSCR1, ZNF318, ADO, SCYL2, MAP2K1, RIPOR1, NDUFB7, TMED8, CLUH, FAHD1, TINAGL1, ANK1, POLR1A, PLIN2, DLGAP4, NIPA1, NASP, SPRY4, FCER1G, PCID2, PGGHG, MDH2, PRKCA, RPS15A, TMEM205, SLC7A5, FARP2, CTSV, MSH2, FAM177A1, HGS, CISD2, CFL2, SCRN3, GNG2, BORCS8, NOL9, BIN1, BABAM1, NEMF, ZCCHC3, MYCBP2, GDAP2, BNIPL, WASHC4, IER3IP1, FSCN1, PLEKHF2, BST1, SFXN4, TIMM22, EIF4G3, ARL8A, KIRREL1, GDA, STX3, CYP20A1, EXT1, RPL36AL, ELF1, STARD3, ELOB, SSR3, ITGB5, HMGB3, HTATIP2, PKP4, CENPC, EXOSC3, PTPN14, PPP1R3D, MRPL53, SHPK, SEC23B, COLGALT2, SLC22A5, ATP5F1E, ROCK1, RCC1, DIS3L2, SGF29, NSMAF, PGM2, GPAA1, PIP4K2C, MRPL49, RPL10, EPHA1, MAPK13, PPFIBP1, EDF1, METAP1D, FBXO9, PRKAG1, FUNDC2, WDR82, PTGR1, NMI, ETNK1, PDGFRB, ADGRG1, AZI2, MED4, NDUFB3, KIF1C, IGHMBP2, SDR9C7, NOTCH2, RPS10, FHL3, C19orf12, ALDH3A1, DSG3, PFDN6, SNX18, ATP6V1F, SMYD5, STAMBP, GNAS, ARHGEF10L, MYEF2, TIMM23, DSN1, PIP4K2B, PACS2, ENGASE, P3H4, PDCD5, GPD1L, CPSF6, GOLM2, SYNRG, DDHD1, ENOPH1, IFI30, SMARCC1, SLC35E1, NRBP2, PGK1, TMEM131, DPY19L1, LSM6, FTSJ1, NDUFAF4, AGA, RAD21, TMSB10, MTMR14, KRT19, DDX20, ABHD13, FBXW9, MAP2K7, MTM1, SLC25A10, LRATD2, PSMB5, E2F4, ATP7A, MRPL4, COL3A1, HMCES, USP5, LIMD1, SMARCAL1, ASPA, TRAPPC2, WDR70, PCCA, PSAT1, SLC25A20, TIPRL, COMMD3, SLC37A3, MAP3K3, EPPK1, MKI67, PROS1, GPI, ACYP1, CPA4, PIGO, SRRM2, PCDHGC3, HNRNPH3, HSBP1, ALOX12B, LRRC57, OSBPL2, TFG, TSC2, NMD3, DVL3, RAB3GAP1, CYP1B1, PNKD, YWHAE, CEP170B, SORBS1, GNAQ, RPL13A, NDUFA12, CD63, TK1, ENG, CHD4, WDFY2, MTA1, L1CAM, URGCP, GAPDHS, VMP1, SPINK5, PPP3CC, CUL5, GTPBP10, LGALS3, SRSF2, HMBS, MFAP1, OXA1L, SERPINB13, RFXANK, ELP6, NAAA, AKAP9, POGLUT2, CLTB, CRABP2, CPSF2, PBK, PLCB2, HMCN1, ARK2N, TRA2B, XRCC1, RWDD4, ADPGK, SLC29A1, COMMD8, BOLA1, DAPL1, MFAP4, CYGB, SPG21, EEFSEC, OPHN1, OASL, MORF4L2, NCOA7, EIF3M, AATF, NFYB, PTPRG, CDC42EP1, PIK3R4, ATXN3, ABRAXAS2, ERG28, ABCA2, PON2, MRPS18B, DIABLO, ANXA9, UNC119B, LNPK, DUSP3, JUP, PSMD9, YTHDF3, MRPL28, KRT23, CILP, PREPL, DDX39B, PRCP, RPL14, ZNF574, PCYOX1L, SUPT4H1, RASA1, GCLM, PRUNE1, SLC25A25, MAK16, GPN1, MGMT, YAP1, VSIG10L, MGP, TMEM201, CD74, ABCF1, MTMR3, NELFA, GDF15, ANAPC16, TTN, SRSF6, HERC1, SLC16A3, ITGB3, HYI, UBR1, ILKAP, MRPS22, UTP25, TMEM68, TRIP13, KDM2A, PGLYRP2, RHOB, CARD19, ELOVL5, PUS3, PARVB, DCAF11, MTDH, ERLIN2, PYCR2, COMMD9, BOD1L1, LSM7, TIMM13, ABL1, TRA2A, NOSIP, SEC22B, CRNKL1, SLC25A44, PIK3R2, FKBP3, FCHO2, HPCAL1, TXNL4A, SYNGR1, COXFA4, PPP1CC, DDX52, JMJD6, PITPNB, LMF1, WRAP53, PRDX5, RPL39, ST3GAL5, GPN3, POMGNT1, SRPX, UQCRC2, RNF126, HRNR, APEH, UFD1, SZT2, TAF6, OPA3, WWP2, SNX6, MAB21L4, SRP9, SYTL1, EIF4E, ENDOD1, RHOA, RRP1B, ADPRH, PTRH2, GPX7, COL11A1, FMNL2, KHNYN, DNASE1L2, DTNA, SRPRB, RPL3, PTGES2, MTSS2, HADH, SMYD3, RASSF2, RNASET2, SDAD1, TACO1, MRPS31, DENR, ZYX, MTG1, HDAC3, RFC3, CCDC9, PHGDH, PUM2, EFHD2, PSEN1, DHTKD1, HAUS5, FOXK2, PNO1, NOB1, TBC1D2B, MTMR2, TBC1D16, XPNPEP3, STXBP3, JAGN1, MTX3, PEDS1, RPS27L, EMD, INTS7, UBQLN2, C6, DSC3, MRPL30, DUOX1, ITGB4, ATP6V1E1, SFPQ, IMPDH2, RPL19, BOD1, PARP4, ORC2, MAP2K2, TMEM106B, VPS51, KRT75, RBM6, MRPL18, SPNS1, LAD1, SIN3B, MGAT2, AKAP13, UFL1, PNMA1, ERLIN1, APTX, MIA3, SYNPO, METTL16, QSOX1, PSAPL1, TIA1, TBCA, PIGK, SLK, SRSF9, TSC22D1, CCDC127, KRT3, BCL9L, ACYP2, RAB29, AP3M2, CRTAC1, MESD, MAN1A2, RAB30, NAP1L4, SFSWAP, DAPK1, CALML3, TM7SF3, HIKESHI, SERPINB7, GNL1, GLRX, FLG, MED12, ACP7, INF2, TMPO, NFIX, MINDY2, PLGRKT, MRPS14, SDHD, HEXIM1, PPA1, UBR7, COL5A2, HSPA13, ARIH2, PTMS, PUS10, AP2S1, DNAJA3, CDC40, HLA-DRB1, NDUFA2, PSMB7, LIPA, NDE1, THOC6, ITFG2, STT3B, PPP1CA, CWC15, PPFIA1, PLEKHA2, CSNK2A1, GALNT7, TSSC4, PSMC1, RIOX2, CEPT1, MVK, ANKRD44, CRACD, SEC61B, HEXB, TUFT1, ARHGAP4, LUC7L, RPS6, TMEM50A, PTP4A2, POLR3A, LLGL1, KNTC1, DCAF13, TRIM56, SSBP1, RAPGEF1, MBD3, PTPMT1, GLMP, SNAP29, SYNE1, RPL8, DHX29, IL36G, ASPH, SCYL3, GCFC2, PIKFYVE, AAK1, ZCCHC17, RNASEL, IDS, SPRY2, NUP153, RPL22L1, SAR1B, CHMP2B, PPIG, SNX30, GBA1, TRMT5, C11orf68, NUDT19, RUFY3, PCMT1, IL1RAP, ARMCX2, HIBADH, WDR48, DHX36, COL7A1, COQ7, ARRDC3, KPNA1, LHFPL2, ENDOG, TRAP1, LYPLA2, BCAT1, ZNF384, BCKDHB, VPS4A, RXRA, MTSS1, GSPT1, PPM1F, AIDA, KCTD5, PGLS, TGM1, NSMCE1, PCBD2, ARL6IP4, TBC1D7, PPM1B, ECHS1, COX15, TRIM16, C6orf120, SOD2, N4BP1, RNF39, C2orf76, ESRP1, ARAP3, OTUD6B, EED, SMAP1, IGF2BP3, APOC1, SLIT3, MT-CO2, C2CD2L, PSME3IP1, SLC4A1AP, GTPBP2, DPYD, PITPNA, ERCC1, ZNF598, MBOAT7, DNAJB1, STK38L, CD84, HK1, IGFALS, MYO1G, TINF2, CHCHD1, ACAD9, PDIA6, ERGIC2, ZC3HAV1L, AIF1, CDSN, NDUFB4, AFG3L2, LSM14B, CADM4, FABP7, ARCN1, MTMR6, ACSS1, NCF1, NGDN, FYTTD1, INIP, ZC3H7A, BUD31, HPS3, KPLCE, TMEM33, COQ3, CPNE1, S100A9, DDB2, OSGEPL1, SPC24, RNMT, SYNE3, AHSA1, DCP1A, NUDT5, AP1S2, DNAJC2, TOR1AIP1, ADI1, PGM5, UTP14A, KRT76, DFFB, FBXL8, SPART, GIMAP7, TPR, COX7B, DCTD, DNAJC8, RANBP3, CASP4, DDI2, PRKD2, DBR1, TOMM40, ATG13, TPBG, RBBP6, AFG1L, SMAD3, LSS, NFKBIE, DR1, PKP1, KRT10, NXT2, SFXN3, MRRF, AK2, CLSTN1, STRAP, METTL3, TRIM21, NRP1, LDHB, BID, ERCC2, ELMO2, CBX1, LAMP1, TIMM21, TMEM256, DPH5, CDC27, COMMD6, NENF, ZMYND8, HEATR3, TSPAN3, MAD1L1, NLE1, RNF146, DNAJA1, FAU, H2AC21, ZC3H18, DAD1, HABP4, UQCC1, IFT27, GLO1, HMOX2, LRPAP1, POLR2L, LIN7C, GUCY1A1, NDUFAF5, TUT1, SF3B5, MYOF, PPP2R5B, ACOT13, NTMT1, DTNB, USP15, MED24, SGCD, RNF121, BAG1, PRPF38A, HSPA8, PFKFB2, MRPS6, CTR9, CRADD, TGM5, AKR1E2, COL6A5, SSR1, GCC1, SLC15A3, KIFBP, SERF2, FECH, GEMIN4, ADAMTS4, FAM234A, GATAD2A, C8orf33, TRNT1, PSMB10, CLMN, MIF4GD, RMND5A, NEU2, CNTNAP1, ADA, HIGD1A, SFN, CCNL1, RPL21, ROMO1, FABP5, STX8, ATP6V1G1, ISOC2, HMGB1, RTN1, UNG, GOPC, TMEM70, TMEM14C, SUGT1, RBM15, GLMN, CLN6, PEA15, BPTF, ENTPD1, CCNH, MRPL54, DNAJA4, TOMM40L, KRT13, CYP2U1, AUTS2, EPS15L1, MCM3AP, FKBP9, THAP11, HPS6, PPP2R5D, CUL4B, SCAF8, FEM1B, TACSTD2, DNAAF5, MAP4K3, INPP1, RPL34, THNSL1, ATP5PB, NOC4L, RPS6KA5, RER1, LSAMP, CASP9, FRMD4A, REEP6, TMEM65, EPHB4, SERPINB4, BRAF, PIN4, TMEM263, MRPS26, NOL10, HBZ, BIRC6, AGPAT3, TDRKH, EGLN1, RGP1, KRT73, PYCR3, ATAD3B, IL37, RAP1GAP, TTYH2, PSD3, CHPF2, FMR1, NAA38, MIDEAS, CRTAP, CLPTM1, SETD1A, DGAT1, ZC3H11A, U2AF1, RMND1, IP6K1, RELCH, CD163, OSBPL11, RBM19, KRTCAP2, SDR16C5, TMTC3, PPP2CB, FCGBP, CARD18, SH3GLB2, IFIT1, SAP30BP, GSTK1, TDRD3, DSC2, TCP11L1, ATAD1, KHDC4, FKBP4, SYNPO2, RAC1, SLIRP, BANF1, RPS3A, MACROH2A2, TBC1D20, BCAP29, JAK3, SLC4A7, RAVER1, CAND2, NOAZFP, RHOT2, HPS4, RPL36, GABPA, KRT24, HBD, MAGED1, RAPGEF6, NRM, RFC4, QNG1, PEX14, CHUK, SRRT, SEPHS2, PCDH1, MNAT1, PI4KA, KLHL22, TACC3, MTHFD2, XXYLT1, NCOR1, B9D2, RXRB, CORO1C, MNDA, NOA1, ACADM, FSTL1, ATG2B, KRT6C, KYAT3, BCLAF1, SLC30A1, CD82, PI16
